Paper: PMC11237088 (part 3 of 4)
Source: Rummagene, which extracts columns of genes from supplementary tables. Genes are given as human symbols even where the study used another organism, and not in the table's order.

Column: 41467_2024_49790_MOESM9_ESM.xlsx-Banner_CD83_signature-symbol
Genes (538): CYTIP FBXL17 CCK SMCHD1 SRGAP3 NUDC DOCK8 PNRC1 DNAJA4 MYO1E MAML3 LONP1 HSPA6 LPCAT1 SOCS6 PAPOLG HSPA5 PPP1R15A SH3RF1 APPL2 RABGAP1L HIVEP2 TANC1 CD4 HPGDS XBP1 RLF MCF2L TMSB10 FCGR2A MAP1B ZNF331 NLGN4Y CHSY1 GPBP1 WSB1 CACNB4 DDIT4 HSPA4 CDKN1A KCNQ1 SH3BP5 TENM4 ATM LIMD1 MAT2A DOCK5 NFKBID MYO10 PLEK DOCK10 MAN2A1 PDK3 EXOC4 FTH1 GPR34 IFNGR1 MCTP1 TENT4A PELI2 IRAK2 PDE8A RNMT PDK1 CCNL1 RASAL2 ABR TFRC SYAP1 YEATS2 EMB TBC1D4 UBA52 ABCC4 P2RY12 ANKRD44 INSIG1 PKM PEAK1 PLAUR PLD1 KLF6 CD14 SYT1 TPT1 PTCHD4 CYTH1 TAB2 GTF2IRD1 AIF1 HK2 CSGALNACT1 ACTB EEF1A1 RNF150 SLC7A5 VAPA PLXDC2 ARHGAP22 MCF2L2 UBC CDK6 TPK1 SNAPC1 ACYP2 KCNK13 SPARCL1 EML1 CALM1 TMSB4X FCGBP OLR1 TBXAS1 RAB20 TBC1D1 CX3CR1 WWOX FXR1 CPED1 WDFY2 KDM4B JARID2 ELMO1 BNIP3L ST13 CHD1 SHTN1 ATP6V1C1 UBL5 UBA1 STAT3 ERO1A DNAJB6 RCSD1 PDK4 LRRK1 SPECC1 LDHA FOSL2 FLI1 CACNA1A TBC1D5 JAK2 ADAM9 LINC02798 CDC14A FMNL2 RBPJ MTCH1 CAMK1D BAG3 STIP1 ATG4C RASGEF1B DNMT3A DSCAM ATP5F1E ZC3HAV1 LRRC8C SOD1 ADAMTS17 IGSF21 RGS16 ACSL1 APOE SESTD1 PLCG2 SAMSN1 PDGFC RNF144B FNIP2 ENO1 NOL4L ST6GAL1 CACYBP SNAP25 ARHGAP25 ESYT2 DNAJB1 C3 BICRAL P4HA1 NR4A2 APBA1 VSNL1 HSP90AB1 MT2A TIAM1 APBB1IP VEGFA ELL2 MSN SNTG1 TNFRSF1B BCL6 SLC39A11 MEF2A LPCAT2 KHDRBS3 MAGT1 PTGES3 CHMP1B DUSP1 ITPR1 YBX3 MAP4K3 SERPINH1 APP FNDC3A HSPB1 CALY CSF1R CREM RAPGEF1 HSPE1 REL ZFP36L2 SORL1 CDIN1 TAF1D CD69 SNX9 KBTBD12 HSPA9 PGK1 MED12L ANOS1 FAM13A EPB41L3 TPI1 MB21D2 CLEC2B RASSF8 PRNP ZBTB20 ZNF292 GATM EPB41L2 GADD45B MPP1 BASP1 SNAP23 TNFRSF10D ITSN1 GAPDH RAB1A GK SEC24A PSTPIP2 ARHGAP15 LPAR6 BNIP3 WDR45B HSPA1B PRDM1 HMOX1 ZNF609 ST3GAL6 GOLGA4 AFG2A TYMP CDK19 PFKFB3 IVNS1ABP TOM1 SYNDIG1 IER5 SLC44A1 ZNF710 ATP1B1 GRAMD1B SERF2 EEIG2 ZFP36 FGFR1 GNA12 P3H2 MIMS1 FAM162A PLCL1 SLC2A5 RGS1 AOAH KLF12 COPA CLEC7A MICOS10 DDX3X GLDN STK32B DDX24 BCL2A1 CACNA1D OPRM1 GRB2 SLC9A9 FOXP2 ATP2A2 GPI HSPD1 GABARAPL1 PHF20 AHSA1 MCL1 HSP90AA1 SKAP2 NAV3 MAML2 SLC2A3 BTAF1 MIF NOP58 HIVEP1 FGD3 FAU ATF3 UBE2F CD83 CBR4 ELL PLSCR1 NDUFAF2 CEP128 KLHL6 BCAS3 CCND3 TBCK ARRDC3 RGL1 ATP13A3 ADAP2 ZMIZ1 NGLY1 ALDH1A2 FKBP4 CYBB BCO2 NR4A3 DDX21 CSMD1 PSME4 ATP1B3 GBP2 SDCBP LHFPL2 FOXP1 RNF149 ZHX2 SOD2 UGCG NAMPT NR4A1 SLC4A7 SYTL3 PGM5 MED13L ST8SIA4 PALD1 LRRC8D ATXN7L1 RAB11A ARHGEF6 PRKN SLC25A37 NSMAF ARID5B INSIG2 KIF26B PTPN2 ADAMTSL2 MDH1 COXFA4 SFMBT2 CYRIA RIPK2 PCNX2 HSPH1 WDFY4 MYO1G USPL1 PPP1CB LRMDA ARHGAP20 S100Z CEMIP2 OTULINL NFKB1 LY86 SAMD12 RIN2 LIMK2 HIF1A ALPK3 CLK1 MORF4L2 NFATC1 FOXK2 PPP3CA USP37 RAB31 PRKAG2 PTPN1 TMEM156 ASAH1 GLCCI1 B3GNT5 PARD3B MAN1C1 UBXN2B SDC2 SPAG9 CMKLR1 PER1 SLC16A10 FBXW4 DOCK2 BCAT1 TRA2B NRGN CNTNAP2 FYB1 RYR1 ROBO2 NRIP1 GUK1 KIF16B MAP3K5 LRBA MAF INPP5D IQGAP2 UBE2D3 GRAMD4 CARD11 CABLES1 HSPA1A HS3ST4 TENT4B GBE1 IL1B PPARGC1B CHORDC1 USP36 HSPA8 MOB4 FAM110B DEPTOR NEDD4L ARL15 CD226 NUP58 IRAG2 RAD51B ANKRD37 THRB CTNNB1 DUSP10 RAB8B SPNS2 IFRD1 FOXN3 C5AR1 SRGN RCOR1 HOMER1 AGFG1 IL13RA1 NFIA SULF2 GPNMB PLIN2 ARL8B RTTN EVI5 VSIR SUCLG2 FLT1 MALT1 WIPF1 UTY ARFGAP3 EIF2AK3 H3-3A PPARD SLC11A1 PCSK5 DNAJA1 LAP3 SLC8A1 TCF4 HDAC9 TMEM140 MGAT1 BCAS2 PAM PIP5K1B KCNIP1 SIPA1L1 GALNTL6 CXCR4 ZNF846 ERGIC1 OXR1 FRMD4A B2M PRDM11 MGMT PFKFB4 BLNK SAT1 MXD1 GLUL MAPRE2 IL6ST CLIC2 CYFIP1 KDM6B RASGEF1C IL1RAP FTL MBOAT7 SPP1 TM6SF1 ETV5 USP9Y EIF1 HAMP ZEB2 PAG1 A2M HNRNPU TTYH3 GNG2 GNA13 RANBP2 CHD2 TCP1 ITPR2

Column: 41467_2024_49790_MOESM11_ESM.xlsx-Fujita_microglia_DA_signature-Unnamed_0
Genes (290): PAPOLG CCL4L2 GARNL3 ADARB1 TFRC CPED1 CCL4 NLGN4Y DENND3 LIMS1 CPVL KCNMA1 PADI2 FGR ATP11C ZNF804A MITF SLC16A3 PLA2G7 LIPA TRHDE KHDRBS3 KLHL6 NAIP MYO1E FTH1 PPARG CD68 BASP1 CCL3 NPL EPB41L3 CSGALNACT1 ST6GAL1 ASAH1 LAPTM5 NAV2 RASSF3 CEBPA SLC15A2 GLDN SEC14L1 RASSF2 NKD1 SPATA6 ALCAM LPL THEMIS2 SYK S100A11 ARHGAP22 CTSD ZNRF2 ANXA5 MED12L LPAR6 NR4A3 NFE2L2 DUSP1 WDFY2 UBASH3B PFKFB3 LGMN SLC38A6 GRN SLC11A1 TIMP2 MPHOSPH6 FYB1 TTC7A TANC1 PDE8A FAM20C FTL PRKCE PLAUR ATG7 RASGEF1B HIF1A NAMPT APOE GK FOXN3 CLEC5A GNA12 DLEU7 MXD1 TTYH3 NR4A2 STARD13 UBXN2B ASAP1 PALD1 CYBB GPRIN3 SRGAP2B PTPRM EPSTI1 OLR1 CD83 VIM ATP13A3 PDCD4 LITAF TBC1D4 DIP2B FPR3 STAMBPL1 FMNL2 NAV3 PLSCR1 SRGAP2C CPM APPL2 ELL2 DEPTOR SETBP1 RAB31 FOXP2 XYLT1 FLT1 CHD1 MSR1 RASSF8 ITGAX ZC3HAV1 VEGFA SLC22A23 COLEC12 RGCC FNDC3A GNA13 PSAP RASGRP3 SNX9 GRID2 C12orf75 KLF7 UST SIPA1L1 TANC2 TPRG1 SYTL3 TREM2 TLE4 CD9 TIPE3 HIVEP1 SLCO2B1 IL6ST PDE4B GNB4 NEDD9 MALT1 CHSY1 IKZF2 RAMP1 MAP4K3 PCSK5 CX3CR1 CEBPD ITPR2 ATP1B3 GAS7 WIPF3 MAF SASH1 CACNB4 MEF2A ANXA2 DOP1B MRC1 PDE3B FAM177B BTG1 ITSN1 MPZL1 BIN1 SLC7A5 SLC9A9 IRF8 RASGEF1C WBP1L SPTLC3 SDC2 SRGN DMXL2 ARHGAP18 PRKCA RNF144B ZFP36 SRGAP2 CAPG CD55 FNIP2 MINK1 TGFBI SLC16A10 ARID5B RYR1 SAT1 APOC1 MGAT4A TYMP MS4A7 CREM CTSB JARID2 RAPGEF1 SLA P2RY13 GPR155 ADAMTS17 RGS1 SDCBP SH3BP5 ZMIZ1 SH3RF3 NLRP1 FNDC3B OTULINL TMEM163 CORO1C CREB3L2 C5AR1 ALDH1A2 ADGRG1 PTPRG SAMD4A P3H2 RUBCNL GPNMB MAP3K8 CADM1 MB21D2 ZNF331 ELF2 PLXNC1 DPYD NSMAF SGK1 HAVCR2 CXCR4 MAFB CYRIA SAMSN1 BHLHE41 ACSL1 IQGAP2 MAMLD1 TNFRSF1B BLNK MX2 TNFSF13B SERPINB9 SWAP70 REL HS3ST4 SOAT1 NPC2 MAN2A1 SHOC1 FOSL2 EYA2 CTNNB1 CD226 CYTH1 FAM110B SPP1 SYAP1 EPS15 MAN1A1 PRKAG2 PIK3CD INPP4A ABHD2 MARCHF1 GPD2 LINC02798 MRPS28 EPB41L2 PICALM ERGIC1 WIPI1 CEMIP2 TIAM1 PPARD GYPC ARHGAP10 P2RY12

Column: 41467_2024_49790_MOESM11_ESM.xlsx-Mathys_microglia_DA_signature-Unnamed_0
Genes (256): SFMBT2 ARMC9 HAMP MT-ND4L AIF1 RPS25 HLA-DRB1 CSF2RA RIN2 PDIA6 APOE ENTPD1 RPL11 HSPB1 ATP6V0B CLIC1 SLC27A6 RPL23 HSPA6 ARHGAP24 CD83 MT-ND2 RPL23A UBB RPS15 RPL37A IFITM3 RPL19 DNAJB6 EIF1 RPL4 DNAJA1 RPL7 RPLP2 CD74 RPS16 BAG3 LDLRAD4 P3H2 HSP90AA1 RPS9 RPL35 HSPD1 SLC26A3 NPC2 LAPTM5 TUBA1B MT-ND3 PLEKHA7 ABCC4 RASGEF1B CYBA RPL29 MIB1 SPCS3 RPS19 ACTG1 TMEM156 TXNRD1 RPS27 C1QC ZNF90 ABHD3 LINGO1 CFL1 RPS24 RPL37 LRRK1 UBA52 KBTBD12 S100A11 RHOG RPL36 SNX29 RPS4X RPS29 RPL38 CEBPB DUSP1 RPL10A FTH1 RPLP0 DOCK4 APOC1 ANKRD44 RNF213 OSBPL1A RPL30 TYROBP MECOM SYNDIG1 MT-CYB IGSF21 HSPA1B HLA-B HSPA5 SERF2 RPL3 MT-ND5 PTMA ATP5F1E NACA RPL28 MS4A6A IER5 RPL7A HSP90B1 NR3C2 APOO YBX1 MARCHF3 DHFR RPS13 RPL21 CD14 BST2 TMSB4X CALR NBEAL1 RPS6 PFDN5 RPS20 FCGR3A FKBP4 ZC3HAV1 ST6GAL1 PRKN RPLP1 RTTN PTGES3 SERPINH1 ZFP36 UBC RPL35A RPS14 OXR1 RPS28 MT2A RPL41 ST6GALNAC3 HSPH1 MT-CO3 CD68 GRID2 RPS8 KCTD12 C1QB FCGR1A TSPO RPS27A RPL27 HLA-E ACSL1 B2M PSAP PALD1 RPL10 RPS3 FCER1G CSGALNACT1 HSP90AB1 SH3BGRL3 DNAJB1 RPSA KHDRBS3 EML1 TTC7A RPS5 ACTB P2RY12 RACK1 MT-CO1 P4HB MT-ND1 RPL13A RPL14 RPS23 RPL36AL RPL32 HLA-DRA PFN1 INPP5D C1QA SRGAP3 MAML3 IFITM2 RNF150 H3-3B ATP8B4 RPS15A HLA-DPA1 RPS18 ZBTB20 PLIN2 SDF2L1 OOEP RPL8 SNX3 FAM149A FLT1 RPL15 RPL13 TPT1 BAIAP2L1 MT-ATP6 MT-ND4 P4HA1 RPL27A S100A9 SPP1 TIAM1 SNAP23 INO80D HSPA8 MT-CO2 ARHGAP22 GAPDH CCND3 CST3 FTL FRMD4A HSPA1A CSTB RPL18 FOXN3 NAALADL2 VSIG4 FAU CTSZ CD63 AOAH EEF1A1 UQCRB KCNIP1 MRPS6 DDIT4 TMSB10 CANX RPS12 CAMK1D STIP1 PRDM11 CD81 RASGEF1C CLIC2 HLA-A RPS7 RPS11 CSF3R RPL6 BLNK RPS2 RPL34 CHORDC1 ADAM28 LPAR1

Column: 41467_2024_49790_MOESM15_ESM.xlsx-Figure_2B-Unnamed_1
Genes (463): P2RX6 SLC68A1 NMRK1 TULP3 OTUD7A RUNX2 TAB2 FBXO7 CCDC163 ZNF320 IQGAP1 FAM167A PPP4R2 GNA14 TDRD5 ABO PKD2 KNOP1 SLC25A27 DNAH7 NOS1 ALDH1L2 XRRA1 ABCC4 C17orf100 F11R MMP24OS NOB1 AVEN STK10 LRRC4B ALDH8A1 RWDD2B WDFY2 TMPRSS11A ANKRD18A ROR1 SLFN5 PTGIS ADCY3 LDLRAP1 DRC8 C12orf60 DDX25 YEATS4 RCBTB1 MYO6 OSGEP IQCB1 ATG10 SPATA20 SH3BGR STK33 HIBADH CMC2 IGFL4 MUC4 PCM1 HFM1 POLI EPB41L4A SPIRE2 CIAO3 CCDC141 D2HGDH PDLIM4 DNAH6 CSDC2 PELI2 LAPTM4B MAP2K5 TAS2R14 SLC13A3 CADM2 GFM2 PEX6 SUSD1 CYP27A1 HLA-DQB1 PRPF40B GPR155 NINL AHI1 LRRC37A2 VWDE ZNF559 DHX35 RMDN1 PAX8 TMEM108 MGRN1 FAM221A ASPN LRCH1 FOXN2 KLRC2 MCM9 TXNDC15 RAD51C SPON2 RGR LRMDA PRMT6 WDR97 ABLIM3 TSPAN32 GALNT6 YBEY SLC25A26 PDE1A EXOSC6 CRYZ ABHD12 RNF149 TATDN3 C1orf174 TMEM132B COL6A1 SPATA6L DBF4B LRRIQ3 ARL16 EFHB NPY2R ACCS ASAP2 AKR1C2 TMEM39A SIRPB1 TLR4 SLC4A8 LRRFIP2 RBM6 QPRT PNPLA7 ABCC9 DPY19L2 HLA-C NPIPB2 RAB27A EED ADPRM CENPC MARK3 KIF6 MET GALM RHD ZNF774 TAP2 ZNF429 UTP4 KANK3 NUP42 SLC15A2 ABCA5 SLC67A1 LINS1 HLA-DRA RGPD8 GATC GATD3 LARS1 GALR1 ZNF718 ADGRE2 CEP44 CYP4V2 MFNG PPIF PDE1C GSDME SV2B SAXO2 DDX55 FBXL5 FAM194C SYT14 CGGBP1 ANXA11 FIRRM SLC27A1 ZNF404 POP5 ZNF83 ZNF34 PSRC1 ACAP2 MED4 TTC3 MYH11 MGMT ECM2 ZNF347 PPHLN1 TDO2 RRP15 ECI2 RAET1E LIAT1 SH3RF1 POLR1A GRIN2A TSPAN11 GNLY ATP8B4 B3GALNT2 CYB5A CYB561 GNPTAB ATG7 ACOT1 NPHP3 SLC38A9 ARHGEF3 PTPRJ PPFIA2 GLE1 LCA5L ABCA12 PHACTR4 SESTD1 ITGA8 RMI2 FAM153A ULK4 CDC7 TRIM2 ZSCAN31 THEM4 EBPL WBP2NL XKR9 CNPPD1 TIMM44 SHC2 PILRB PWP2 KIAA0930 CR1 CHAF1A ZNF93 WDR11 HTATIP2 DOP1A PICALM TOGARAM2 ASB3 CCDC32 ZNF732 ADAM12 HOGA1 THNSL2 HLA-DMA HLF CDAN1 NOX4 CCDC122 WDR5B TNIK MTCH2 CHPT1 FPGT NRG4 GPNMB KYAT1 APOL2 UST C1GALT1 COMMD6 SLC27A5 ACADM PICK1 LRP2BP ARPC2 PEAK1 CCDC66 TSGA10 NAALAD2 IGFBP7 GET1 FBXO32 FTCD FKRP PYGB SMDT1 LURAP1L RNASEH2B PPFIBP1 CABCOCO1 LEPROT ITPR2 MICAL3 DAAM2 DRC4 GREB1 SETD9 LHPP SCRG1 ANKRD27 ADAMTS18 RPN1 TMPRSS11D CPM SHISA4 GSTO2 CPNE1 GSTM5 ADGRD1 ITGB3BP BLTP3A TFB1M CCDC92 FERMT2 GTF2IRD2 ZNF334 SNX16 ME3 GREM1 ABCC5 TMPRSS5 FAS CFAP210 OMD BKGD LACTB TIPIN KANSL1 LSG1 PIAS1 IVD CSGALNACT2 ROPN1B ANKRD18B LLGL1 FAM81B DSEL MAEL HSD17B13 CCDC40 CCDC82 GNRHR NYNRIN MTFR1 SERINC5 BMPER CEP192 PDE7A ST3GAL5 POLE CHST15 SURF1 ZNF273 RAMP1 METTL2B MYRFL KCNQ3 ARNT CLXN CHRM5 TTLL4 SFXN4 FBXL4 LYSMD4 LRRC8B DHFR SLC25A12 PRPSAP2 CA8 USP40 MYOM2 ANO7 MYO5A NKAIN4 VAMP4 CENPP TTF2 GTF2H5 CUBN SPATA7 XRCC5 SORCS2 SIRAL2 PGGHG SMUG1 SRA1 KCNK1 ARHGAP28 GASK1B TMEM177 TAF1B DNAJC15 CCDC77 KNSTRN DNAJC6 ZCRB1 UTP20 CLUL1 VSX1 RPA2 ALDH3A2 AFF1 SLC7A9 DDX11 CD46 INPP1 DPYSL5 TIAM1 CDHR1 SUPT5H LRRC8A CAMK4 COLGALT2 SLC9D1 B3GALT5 ZNF266 TAS2R43 NIPSNAP3A RGS7 SLC25A51 CCAR2 PTPN13 MAPK12 CCDC90B RNF213 TTC23 PI16 C15orf40 PRIM1 POLE2 FREM2 SUMF1 SNX19 ANKRD36B TMEM181 MRPL19 BTN2A2 PKIB KLHDC4 SOX5 GLIPR1L2 MRI1 NUP160 MAPDA DHFR2 ARHGAP31 ZNF100 ZNF415 YTHDC2 APIP ZDHHC21 PDE2A CAB39L AMPD3 MTBP STMN4 ZNF160 LAMA2 LMF1 CLHC1 NSUN2 PNMA8A TMEM220

Column: 41467_2024_49790_MOESM15_ESM.xlsx-Figure_4A-Figure_4A
Genes (313): ARHGAP22 H2BC18 SAMD9L SFMBT2 KANSL1L FMNL3 TPRG1 DDB2 ACTR6 STK40 PIAS2 MS4A4A HLA-DMB KLHL24 TMEM209 PITPNA GMPS PROS1 TRIO UBE4B NEK7 LRMDA RAB2A SNX2 MITF HEATR5B PEBP1 SPRY1 ABCC4 GAB1 CD247 TRIP12 PPM1B GALM FRRS1 ARHGAP5 FOXP1 CAPRIN1 FBXL5 EEA1 TLE1 IVNS1ABP ANO6 GTF2F1 CNOT6L CTSD HLA-DPA1 SIGLEC8 GNG5 ARID1B SLC18B1 SLC8A1 ARHGAP21 ATM CMTM7 L3MBTL3 AUTS2 CTSS RAPH1 SEPTIN7 CPQ PAQR3 CREBL2 CDK19 EHMT1 CLU RGL3 ARHGAP15 ATF7IP DHX15 PTPN2 PSMA5 C1RL CCDC88A SLC11A1 SSBP3 TMED4 SNX30 MAP4K4 CLEC7A ZDHHC7 H1-3 DSE DDX21 ZFAND3 ARL5A RABGGTB DAB2 CBX3 SEC62 MS4A6A UTRN BZW1 NHSL1 RASAL2 RNASEH2B MIS18BP1 ZNF654 PDXK WDTC1 LYN TMEM243 RAB11A ZBTB16 LAPTM5 HSPBAP1 PICALM CD163L1 IL1B C1orf162 SCOC GCH1 SYT1 UNC45A SETD3 INSR LSM12 NEFL TBC1D12 STMN1 UHRF2 PSMD14 SARM1 B2M NOP14 AKIRIN1 C1QA UBXN7 ALG6 RCOR3 CKB MARCKS DISP1 ARHGAP26 MACF1 ASH1L FOXP2 GALNT2 UVRAG COG5 MS4A14 H1-4 RFC2 ITM2B SLC39A1 IL1A TMBIM6 C1QB TREM2 DDT ANKS1A RNF149 NPAT CNTLN AOAH AUH BCL6 LPAR6 IL1RAP C12orf75 TAF1D CEP290 IL10RA PPIA PPP2R3C OGFRL1 SLC37A2 CSGALNACT1 CYTH3 CNOT4 PABPC4 SRP19 APOE CRYBG3 GPR155 P2RX7 FER CPVL UBE2W QTMAN RHOT1 HNRNPUL2 ATP5IF1 GAK SPARCL1 GAP43 FAM135A HLA-B MED13L GRB2 IGSF21 PKN2 RUBCN USP4 MOB1B SNAP25 ABCA1 SESN1 ZFP36L2 PNKD CCNG2 SLC1A3 PHF20L1 FRMD4A MYO1G CD163 ARL11 OXR1 HLA-E INKA2 BBX FLVCR2 ZNF710 ANP32E CLEC5A DEF8 PHLPP1 CCND3 YTHDF3 PSTPIP2 WASF2 CALM2 PLP1 NR2C2 TUBB2A DDX1 SPATS2L FOXN3 PUM2 S100Z RGS10 BST2 NNT ARAP1 ZNF276 SOS1 TNFRSF10D KDM3B VDAC2 YY1 MACROD1 GATAD2A USP15 HLA-DRA LPIN2 TBC1D5 C1QC WDR48 DNPEP POGZ GSN OSBPL3 IDH1 ENO2 CD302 DPYD CRADD ADAM28 ZNF706 UTP6 PPA2 CERT1 GOLGA4 SLC2A5 HELZ CCK PHF3 RESF1 PAG1 HAMP CTTNBP2 YPEL2 HLA-DRB1 HLA-C R3HCC1L IQGAP1 ARHGEF11 CCNI MCOLN1 RTF2 CCDC50 SPP1 ATG4C RGS12 AIDA MAP1B LSMEM1 MAEA STK32B FNDC3B SP110 VSNL1 CSGALNACT2 BAG1 SLC45A4 SUPT3H MYO5A PLA2G4A ARNT SNCA FLT1 VPS8 OPRM1 CDC42 PRDM2 CYBA TXNIP PTPRE ADCY7 MBNL1 UNC93B1 RASGEF1C PPP1R21

Column: 41467_2024_49790_MOESM15_ESM.xlsx-Figure_4A-Unnamed_1
Genes (329): LMBRD1 CALM1 PICALM FAM135A SLC45A4 UTP6 EPC1 TRAF2 SLC11A1 ARID3B MYO15B LSM12 NDUFA1 CERT1 SNX2 DISP1 NCOA3 FBXO33 C1RL SCPEP1 PIK3R5 PPP2R3C AOAH CAPRIN1 C1QC MED13L ANP32A ATF7IP CTSD CD69 N4BP1 COX10 PDXK CD163 RGS10 DHRSX OFD1 CCDC97 AP2M1 IL1B B2M FRMD4A HLA-DRB1 SYT1 EMD HMGN1 SARM1 GAB1 UNC93B1 PHYHIP FYRD1 TNFRSF10D SORL1 ANKS1A SNX29 RAD51B UBTD2 SPIN1 BTBD7 GPCPD1 SPATS2L TRIO MFNG HLA-B CRYAB SFMBT2 EXOC5 ESYT1 UVRAG UTRN PIK3C3 PWWP3A H3-3B CD302 PRKCD CPVL SPP1 BST2 ACSS1 TCF20 TNFSF13 HS3ST4 MIS18BP1 INTS6 HIPK2 PPA2 NFAT5 CTSH PIAS2 DEF8 HLA-DMB RAB11A CYTH3 SESN1 NRIP1 ZNF706 ARHGAP26 APOE TMOD3 CNTRL PTPRE NUAK1 BAG1 RNF168 SCARB1 AXL HAPSTR1 AUH ARF3 HLA-DRA PHF3 PSTPIP2 NHSL1 PAPOLA GLG1 ANO6 PTPN2 FCAR UBXN7 SNX30 RAP1B ACTR6 NLRP1 IRS2 INSR SH3BGRL CIITA TLE3 TPCN1 SEC14L1 CPQ NPAT LAPTM5 ZNF106 TRPM4 TCEAL2 GCH1 FLT1 UBL3 MACROD1 SIGLEC8 CDK19 SRPK2 MRPL38 HAMP H1-3 ERBIN CREBL2 OSBPL3 UBQLN1 ADCY7 PAG1 PHF20L1 SPPL3 MITF FRS2 WSB1 UNC45A NECTIN2 SLC18B1 CH25H NR2C2 ZNF407 CLU IFNAR2 PCSK1N SNAP25 PPM1D DDB2 DIP2A ABCC4 IQGAP1 GAB3 CNDP2 ZNF544 SPNS2 TPD52L2 PGRMC1 FBXL12 NT5C2 FMN1 SLC39A1 TPRG1 PRDX2 TMPO CNOT1 HNRNPA3 RBBP6 FES SNCA CIAO2A RHOT1 TBC1D9 HDHD2 OPRM1 NPC2 BHLHE41 HLA-DPA1 CTTNBP2 CRADD COX7B CCK EZH1 IL4R FOXP1 USP10 CCND3 AUTS2 ZNF69 LPXN PECAM1 MBNL1 MYO1G MAP1B FCHO2 HELZ TMBIM6 SCIN HNRNPDL ARHGAP22 ATP8B4 MRPS21 RTF2 NUFIP2 LRMDA XRN1 TYROBP RNF13 ZBTB16 IL1RAP TMEM168 CNTLN ATM TMCC3 CKB FMNL3 FCGR3A IL10RA TTC3 YBX3 ARL17B KCNQ3 ARHGAP17 HEXA ARHGAP21 APOLD1 CORO1C LPIN2 DDX24 MYO5A CALCOCO2 CSGALNACT1 DYM S100Z LIMK2 MLKL DDX21 PHLPP1 RGS12 ATP2B1 DDT CEP192 IRF2 NGDN HLA-E ADGRE2 TGIF2 RNASEH2B LSMEM1 ZNF611 MS4A14 LAGE3 SLC1A3 SCO1 CELF2 C1QB ZFP36L2 FOXN3 ARID1B ETV6 FLVCR2 ARPC2 ZNF710 ZFYVE16 PRKX PEBP1 MCOLN1 RAD51C MARCKS MORF4L1 RSF1 ERGIC2 ADAM28 MS4A6A PPP1R21 COMMD6 YPEL2 H1-4 PDGFA APOC1 MS4A4A HLA-C GAPDH MDM2 ENGASE CD163L1 HNRNPAB MTSS1 PKN2 PLP1 FNBP1 P2RX7 NDUFA13 OXR1 ARL11 YWHAH RESF1 SLC8A1 CYBA SGPP1 STX7 NEFL ARAP1 ARHGAP5 RGL3 DNAAF9 AMFR RCBTB1 TMEM209

Column: 41467_2024_49790_MOESM15_ESM.xlsx-Supplementary_Figure_1F-Unnamed_1
Genes (956): LONRF3 PRRC2B OSMR PSD3 RUNX1T1 SH3BGRL PLXDC1 SCMH1 ATP8A1 TSC22D3 SLC22A3 NRG2 NARS1 SMG6 MLXIP ENAH GPR158 SCLT1 REPS2 OLIG1 ACTN2 GNPTAB TIPARP UBASH3B DENND4A SNX10 ISG20 VCAN OMG VDAC1 FUS KIAA1755 KLF12 CNTN3 EIF2A WDR43 MAP3K5 ZCCHC24 CNTN1 GATAD2A CTNND2 ATP1B3 MBD2 PTPRJ PGK1 AFF4 ID2 GRIA2 INPP5F CDH10 TNIK NRCAM H3-3B PDZRN4 NLGN1 ETV6 NKAIN3 FAM20C LMO3 ANKRD36 CSMD3 MFAP3L ATP8A2 BBS2 RAB31 ASTN1 IDH2 PDGFA ATP13A3 ETV5 HEATR1 EXOC4 COL9A1 RFX7 ST3GAL6 SLC7A1 PLAAT1 MYO5A TNFRSF10B MPRIP PKNOX2 KCNIP1 MAPK1IP1L NPTX2 RASSF8 CLIC4 PIP4K2A ATP6V0A2 BAZ2B TMEM63C PID1 RELL1 ELF2 KDM4C EEF2K ARID5A RASSF4 USP6NL GRIK3 CC2D1A TARS3 ZNF365 KIF5C AHCTF1 LONRF1 NUP188 MTHFD2 CYP7B1 CCDC85A OSBPL10 SMIM3 SVIL POU6F2 L3MBTL3 TDG SALL3 SDC3 GAB3 RABGAP1L SLC24A2 ANK3 LRRC8B FOXJ3 CSTPP1 MYT1L LARP4 DSCAML1 EIF4A1 BRINP2 SORCS3 CRACDL SLC35D4 LNX1 PREX1 SEMA6A SLC24A3 PPFIA2 ARL4C SPC25 KIRREL1 FBRSL1 SCG2 CADM1 ANKRD10 ERBB4 S100B AFF3 PCSK6 STK17A CNOT2 ZNRF3 GFAP GLUL NCOA1 ADAMTS6 SCN2A YWHAG SIPA1L2 FERMT1 DLG2 DGKD CAPS2 PMP22 DAAM1 KLHL3 ASXL1 NFIX EMP1 ATF3 C1orf198 MRTFA PCGF5 BCL6 GALR1 KCNMA1 KLHL32 CDH20 GPM6A PDK1 FGF12 CLASP2 DPP6 FBXW7 NOVA1 CIT ARHGEF26 ANKRD55 SCN1A AASS OSBPL5 KCNJ16 KCNC1 SLC1A3 NEK7 MAP2 PXK KPNB1 CAB39 SLITRK5 ANO4 ZCCHC17 TFRC ELOVL5 RORA SPRY2 COL11A1 FGF14 ASCC3 RGS7 TASOR2 TNRC6A CYTH1 NR1D2 NHSL1 LYST CSPG5 CD47 STK32A EPB41L4B FRY PHLPP1 FARS2 PCDH7 ZFYVE28 PHYHIPL SOX13 PRKG2 ATP2C2 RICTOR SNX22 GALNT2 DCX ARHGEF10L STOX2 MDGA2 PLEKHM3 PLEKHM2 RFTN2 AP2A2 PDZD2 GBE1 WNK3 ERAP1 KIZ SLC22A23 GLDC ZFPM2 IGSF9B RAB11A GLRX IRS2 BRINP3 BTBD8 OSBP2 CAPN2 AK4 TRERF1 SASH1 ACACB ZFP36 GRIK2 HIVEP3 NME9 FKBP5 PITPNC1 MACF1 CRY1 SPARCL1 RNF130 KLHL1 FRMD5 CABIN1 SLC25A37 TRIM56 RGMA SMOC1 LRRFIP1 RNF144A RGS7BP USP54 KALRN MED13L ETV1 NFIA ABCG1 DDX21 KLRC3 SPRY4 TXNIP COL4A1 UTP18 UST STK17B ANKS1B RAB11FIP3 GPR155 TCF25 CACNA1D UHRF2 KCNMB2 ADD3 TMEM100 SLC35F5 GAS7 ITPKC SRPX KHDRBS3 DOCK9 DISC1 BAG3 SPOCK3 TANC1 LMO2 TRIO RGS12 LDLRAD4 ZNF618 SMYD3 RAPGEF4 PDPN FAM13A PGAP1 MYO9B ZDHHC9 UNC5C GNB1 ANKDD1A YBX1 PNPLA8 PDE1C CHST9 TAFA1 NUBPL RGMB PAK1 NHSL2 TPST1 CCDC126 PLPP4 AKNA FA2H NAV1 GPM6B SGCZ NAV3 STK3 NRSN1 AKAP7 TIAM1 SRGAP3 GPAT4 PTPN4 ANKH SLC22A4 SORBS2 AFAP1L2 DHX33 BCAN ELL2 PDE8B ASAP3 SHROOM4 TEAD1 NR3C2 SLC38A1 LOXL2 SFMBT2 MCUB SPRED3 MYO9A FAM221A PREX2 DOCK5 ABTB3 DIXDC1 AFAP1 VEGFA NAP1L1 SLC25A18 UBQLN1 PBX3 LGR5 GAD1 LRRN1 HK1 SLAIN1 ESRRG ST6GAL2 IL1RAPL1 PLPP3 ANXA5 CACNA1G PIK3C2B MTHFD1L SAT1 MEST PLSCR1 PARD3 ADRA1A CSGALNACT1 TAF1D NUMBL FNDC3A MYRFL HAS2 TMEM163 PCDH9 GADD45A MAPT LRRC4C KHDRBS2 KCNK9 HMBOX1 ZFP36L2 CNN3 SGCD CALCRL MAP3K20 SAMD4A OLIG2 ANKRD20A1 TGIF1 GRIA4 SUSD1 KAZN FHIT KCNQ3 ENOX1 PTPRD NAPEPLD TET1 HIP1R ASAP1 PAK5 EIF5B UBE4B CREBRF ZBTB16 SAMHD1 GNA14 PHACTR3 MTMR7 DTWD2 GNG12 MAP3K1 ADAM22 ARPP21 MAST4 DDX24 TMEM108 NKX2-2 ZFAND6 SOX6 RGCC RIMS1 GRAMD2B TMEM41B NSG2 SORCS1 SQLE GLCCI1 SYT1 CAMTA1 HDAC9 BLTP3B PFKP RETREG1 KCNMB4 CLIP1 PLEKHG1 GPR17 THSD7A HSP90AA1 NEK6 OPHN1 ACSS1 DCC RHOBTB3 NLGN4Y SGIP1 FERMT2 APCDD1 B4GALT5 RAI14 UNC80 ATP1B2 EGFR CC2D2A SPOCK1 FOS BAALC STAT3 HPRT1 MED15 TNK2 ASH1L SMAD3 FOXN3 P2RX7 PIEZO1 EYA2 SLC37A3 KCNK10 PLAT FYN LRRC1 HECW1 IARS1 CALD1 FRMD4B TAFA2 IQSEC1 TNC C11orf96 NAV2 ADAM19 DMD SLC39A14 SCN3A LRP4 CABLES1 SMARCA2 TNFRSF1A OSBPL1A NFIB CEP70 GABRA3 CTSC CEBPD TM4SF1 FAT1 LRIG1 PFKFB3 BACE2 ADGRG1 ARHGEF3 PLD5 SEC14L2 ENOX2 MMD2 HNRNPC CLDN12 MCF2L2 ALCAM AP2B1 SGSM1 LRRC3B HK2 KIF13A TMCC3 LRRC8D HIPK3 PLEKHA6 SPATS2L SLC12A6 PPP2R2B HSPA1A SPATA6 LGI1 SH3PXD2B KY ADM KIF13B ABR SPATA13 DAB1 WWP2 GDPD1 CD9 CRISPLD2 NPHP4 ZFHX4 RAB3GAP2 PAM EML4 DPY19L1 NCKAP5 SYNM IL17RD MEIS1 VDAC2 HDAC4 NPAS2 PMP2 GFPT2 LAPTM4B GAP43 ZC4H2 TACC2 ATRNL1 ME1 ZNF462 DSCAM RAB27B ERO1A RIPK1 ATP13A4 TSPAN5 EHBP1 POU3F2 SGK1 SYNE1 COL27A1 AKAP12 NRXN1 SGK3 CDC14B OTUD4 CDH11 MMP16 SOX5 ITGB3 ROBO2 TRIM24 MYEF2 UBTD1 HABP4 PTBP3 CSRNP3 AKT3 GRID2 ZNF385D PCYT1B DIP2C NCAM1 IL1RAP GCNT2 PLOD2 DICER1 KCNT2 JUN STK40 SEMA5B FEM1C DLG5 TRIM9 NCAM2 IFI16 PCSK2 TCF7L2 GLIS3 MICALL2 ABHD2 FOXN2 IRAK1BP1 HSPH1 ADAMTS9 TMEM272 TRIM44 PCDH15 NLGN4X EPB41L2 NCALD FABP5 CLSTN2 KSR2 F3 ATP1A2 DPF3 SUSD4 MTSS1 KCNA2 C1QTNF7 SFT2D2 PLCL1 BRD4 KIF26B TMT1A APOL2 SORBS1 MPPED2 STK32B PAK2 KCNIP4 VIPR2 GNG7 SNED1 ADARB2 DGKH PDE7B TAOK3 SNX1 SH3BP2 PBX1 CAST PHC2 APBA2 ST6GAL1 SUSD6 TNKS HIF3A TNRC6B FIGN PAPPA RERE GNL3 RAB7A MTSS2 SCD5 ANO6 FRMD4A GRIK4 PYGL INHBA DPYSL3 DLG1 CHST15 ITGB8 FOSL2 BAZ1A ABAT IGF2BP2 HECW2 RIN2 HAP1 KIAA0040 SLC6A1 TIMP3 RCAN2 LIFR GALNT10 S100A16 MT1M FNDC4 SERPINA3 RFX4 SEZ6L ITGA3 CPNE8 CXXC4 C2orf80 TTC19 STAT1 AEN FAM184B ZDHHC18 PLEKHA1 EPN2 NEURL1B LRP1 TBC1D5 PRIMA1 MITF AMER2 ZDHHC14 DTNA BPTF UBAP1 LMF1 FADS3 PDK4 DSE KCMF1 PTPN12 NAMPT ATP13A5 SH3RF3 CRB1 IKZF2 RAB40B CBR4 PIK3R1 ADAMTS17 NAALAD2 BMP7 CADPS BCAT1 SERPINB6 NFIL3 KAT2B CTNNA1 ZMAT3 SEL1L3 B3GAT2 GNAS MAPKAP1 MAPRE2 MAGI2 SLC8A1 GRAMD1B ALDH1L1 ZSWIM6 ZFHX3 CSMD1 DOCK7 PODXL LRRTM4 RNF150 EEA1 IRF1 RHEB SPATA12 FBXL5 NAA25 APBB2 MT1X MAP2K6 MCTP1 MAP2K3 ZNF704 MARCKS PEAK1 TRIM2 CSMD2 ARC GPNMB LRRC37B FCHSD2 IGSF11 ARRDC4 SEPTIN10 DENND2B LUZP2 URB2 CALN1 GRIN2A GADD45B RCAN1 CNNM2 MBNL2 SHISA9 YBX3 EMID1 ACTR3 MATN2 ENO1 PTPRT C10orf90 SLC44A1 BCHE WLS GOLM1 ATOSA TNS3 NRXN3 CADM2 TCF4 PDE4D BNIP3 ATP10B LIMS1 TBL1X KDM7A ZBTB7C SLC4A10 KCNIP3 PTK2 DHRS12 CDYL IDH1 RIMKLA FXYD6 MAGI1 CARS1 CPEB3 BLM ELMO1 EIF3J KCNH1 SLC22A5 XYLT1 ITPKB RGS17 SAMD8 PARP14 KCTD16 PELI2 SCN8A L3MBTL4 ZNF708 PARP9 CTNNAL1 LPIN1 RTN4 ABCA1 PPRC1 GNA12 DOCK10 ZNF521 XPO5 IL6R APP SOCS3 SLC2A3 C12orf76 PSME4 FNDC3B ITGA8 LRRC7 JUNB NTRK2 CDC7 ASB3 JMJD1C NFIC BIN3 HNMT CBFB JARID2 WWP1 KCND2 MAF NEGR1 CRTAC1 HNRNPAB GRIK1 SCARA3 MAP1B TGFA ATP11A CYP2J2 PDE8A PLPPR1 PDGFRA ZEB2 ARHGAP22 HPS3 CAMK2D PLEKHB1 COL4A2 UCK2 VAT1L PROS1 BCAS1 SRSF7 IL17D KIAA1217 RALGDS ARRDC3 LDLR CHSY1 MGST1 PTPRZ1 TOX RNF157 SOX8 ZBTB20 NLRC5 RDH10 FAXDC2 HIP1 ADGRB3 PROM1 LRRN3 SLC9B2 CCND1 SPRED1 UBE3A PPP2CB TLE4 PCOLCE2 GRIN2B MAPK10 RAB3IP SERGEF BEST3

Column: 41467_2024_49790_MOESM15_ESM.xlsx-Supplementary_Figure_4A-Figure_S4A
Genes (698): GLCCI1 EXOC4 TBC1D1 ALCAM TIMP2 ABCC4 TMEM163 KIF16B SLC16A10 FAM162A CCL4 CD4 PLEK ENO1 ARL15 TBC1D4 NAV3 MORF4L2 NAV2 CAMK1D DLEU7 PRKAG2 KLF6 ARHGAP18 FOXN3 INSIG2 SGK1 SLC25A37 ACTB SLC9A9 SPP1 P2RY13 GLUL SRGAP3 UBXN2B C3 MPP1 DDX21 SYNDIG1 GUK1 MINK1 GALNTL6 LY86 BASP1 GPR155 SERPINB9 AOAH FOXP1 PELI2 GAS7 KDM4B KLF7 GPR34 GNG2 TLE4 ST6GAL1 GNA12 LGMN PLA2G7 PLCG2 MED12L MICOS10 FRMD4A KCNQ1 ATP1B1 TBXAS1 KCNK13 HOMER1 OXR1 RASGEF1B ELF2 UBA1 MYO1G PHF20 CLEC7A USP9Y FNDC3A GAPDH KCNIP1 ZFP36L2 ATP11C TANC1 CARD11 IQGAP2 WIPF1 HSPD1 ST3GAL6 LPCAT1 NFKB1 JARID2 NLGN4Y GBP2 TMEM140 USP36 LRMDA FNIP2 SRGN ARFGAP3 CPM NSMAF FAM110B UTY NOP58 HS3ST4 HIVEP2 ABHD2 HNRNPU SYTL3 CYTIP MSR1 IVNS1ABP CABLES1 THRB CCL3 SRGAP2B PPP1CB COPA MGAT4A UBA52 FXR1 ZC3HAV1 SOD2 P3H2 IRAK2 SLC44A1 MRPS28 SPARCL1 SAT1 MALT1 GBE1 CCK CMKLR1 RAB31 FAM13A WWOX NAMPT MAN2A1 GYPC SLC38A6 INPP5D PGK1 GPBP1 SNX9 FGD3 RABGAP1L ZNF609 SAMD4A LRRC8C CTSB BCAT1 ZNF846 UBE2D3 ATG7 TNFRSF10D TBC1D5 KBTBD12 SLC15A2 UST PICALM GPNMB IRF8 WDFY2 LAP3 CHORDC1 LRRC8D PARD3B IL1RAP GRAMD4 EIF1 SHOC1 USPL1 ITPR2 INPP4A MAGT1 CD9 MRC1 VAPA MED13L HSPA1A TGFBI NLRP1 P2RY12 BCAS3 RNF144B C5AR1 SLC4A7 CYFIP1 MYO1E BLNK ZNRF2 PDK4 RYR1 EML1 ARID5B CCNL1 SOCS6 ZMIZ1 WIPF3 BNIP3L TAB2 PLD1 GPD2 HSPA1B FNDC3B GNB4 HSPE1 NAIP CALY NUP58 UGCG CACNA1D TENT4B CLIC2 FTL OPRM1 SLC2A3 MIMS1 SLC39A11 DNAJA1 ATG4C ELMO1 ATP13A3 DUSP1 PAPOLG PLAUR ATP6V1C1 DNAJB1 MAT2A SNTG1 RLF OTULINL PALD1 H3-3A PTPN1 PPARD BTAF1 NGLY1 SNAPC1 MAP4K3 RNF150 RAB8B CX3CR1 ATP1B3 CHMP1B NPC2 LITAF DOCK5 PAM IFNGR1 RASSF8 PFKFB4 TPT1 S100Z MSN SOD1 CBR4 EMB GADD45B ATF3 CD226 CYRIA SAMSN1 BICRAL FMNL2 MAP3K5 SYAP1 C12orf75 PFKFB3 SEC14L1 SLC11A1 ANKRD44 RASGEF1C PTPRM BCAS2 CACNB4 TTYH3 S100A11 CEBPD CALM1 FBXW4 PLSCR1 TOM1 ZNF292 SPAG9 ARRDC3 ESYT2 SYT1 NFIA HSPB1 RUBCNL KHDRBS3 HSP90AA1 PLIN2 XYLT1 STK32B MCF2L2 CHSY1 CEBPA RAB1A DEPTOR IGSF21 WIPI1 SASH1 PEAK1 GRAMD1B FAU ITSN1 GK MAN1C1 BCL2A1 LPAR6 ANOS1 CAPG RGCC CDK19 CTSD AIF1 MITF ZHX2 MGMT TMSB4X APBA1 NRIP1 CSF1R MAP3K8 HIVEP1 CACYBP ADAMTSL2 CDK6 CPED1 RASSF2 CSMD1 LINC02798 TENT4A EPB41L3 PTGES3 PIK3CD CD14 BNIP3 LIMK2 RANBP2 SLC22A23 FYB1 CYBB NOL4L HAMP STAMBPL1 CLEC5A ASAH1 MAMLD1 ERO1A FOXK2 NPL PRKN SMCHD1 BAG3 EPSTI1 DOP1B RAB20 RTTN TPRG1 ADAP2 ROBO2 BCO2 MAP1B TMEM156 MIF RAD51B APBB1IP MAML3 DMXL2 VIM SPTLC3 FCGBP IL1B RAMP1 ITPR1 SYK ARHGAP22 ZNF804A TTC7A MYO10 RCSD1 PLXNC1 MAPRE2 FLI1 MS4A7 STAT3 TYMP YEATS2 SORL1 PRNP DNAJB6 XBP1 ADARB1 KLF12 FGFR1 MCTP1 DOCK8 FTH1 PER1 CNTNAP2 RIPK2 AHSA1 LDHA PSTPIP2 HSPA6 ARHGAP10 IRAG2 DENND3 PTCHD4 HDAC9 LIMD1 FBXL17 WDFY4 YBX3 RAPGEF1 LRBA SDCBP SEC24A ETV5 TRHDE GTF2IRD1 PSAP RBPJ LRRK1 NDUFAF2 NFKBID SPATA6 SFMBT2 ZFP36 CD69 RASAL2 IER5 FPR3 ADGRG1 ABR HMOX1 APOC1 SIPA1L1 MGAT1 NRGN ERGIC1 ANXA2 PDGFC PRKCE TENM4 FOSL2 ACYP2 HSPA4 A2M RIN2 FKBP4 ADAM9 TIPE3 PLXDC2 MDH1 ATP5F1E ADAMTS17 MTCH1 CACNA1A RGS1 TBCK DIP2B SH3RF1 CEP128 GABARAPL1 ELL NFE2L2 IFRD1 ARHGAP15 PIP5K1B MAF SPECC1 CCND3 B2M HSPH1 SETBP1 SH3BP5 PDK1 CSGALNACT1 GOLGA4 NR4A1 BCL6 SAMD12 NKD1 TM6SF1 PDE8A SNAP23 AFG2A TIAM1 USP37 CD55 LHFPL2 SLC2A5 BHLHE41 TPI1 PTPN2 CORO1C TNFRSF1B SLCO2B1 TREM2 PCSK5 DPYD SUCLG2 FAM20C KCNMA1 LAPTM5 EPB41L2 SPNS2 RGS16 HAVCR2 EEF1A1 DDX24 VSIR RNMT ACSL1 TPK1 GARNL3 WDR45B DOCK10 TANC2 EEIG2 MAML2 PNRC1 EYA2 DOCK2 CLEC2B GLDN THEMIS2 PRDM11 SKAP2 CTNNB1 MEF2A REL STIP1 DUSP10 HSPA8 TAF1D MCL1 SDC2 MOB4 WBP1L TMSB10 IKZF2 PPARG CHD1 NEDD9 SERPINH1 SOAT1 RASGRP3 CADM1 AGFG1 PCNX2 PAG1 CPVL PRDM1 CDC14A UBL5 CREM MPZL1 MAN1A1 SLC8A1 HSP90AB1 RCOR1 ALDH1A2 HK2 DDX3X FLT1 ELL2 PLCL1 COLEC12 SH3RF3 WSB1 FOXP2 BIN1 IL13RA1 ZNF331 PDCD4 MAFB CEMIP2 CCL4L2 PDK3 SHTN1 COXFA4 IL6ST GPRIN3 TCP1 GPI ATM KIF26B MXD1 SNAP25 ANKRD37 EIF2AK3 DNAJA4 RAB11A LPL PGM5 ALPK3 DSCAM TRA2B LIPA FAM177B UBC GRID2 SERF2 ST13 SULF2 CYTH1 KDM6B SLC7A5 PKM ASAP1 APPL2 OLR1 SLA GATM FCGR2A FGR NR4A3 B3GNT5 PPP1R15A NEDD4L ZNF710 APOE ST8SIA4 HPGDS MB21D2 CXCR4 INSIG1 DNMT3A STARD13 MBOAT7 TNFSF13B RASSF3 JAK2 APP CHD2 ARHGEF6 ATP2A2 LONP1 PDE3B HIF1A EPS15 ANXA5 UBE2F ZEB2 VEGFA LIMS1 ATXN7L1 RGL1 CD68 PSME4 GNA13 PRKCA CD83 KLHL6 PPP3CA LPCAT2 GRB2 NFATC1 BTG1 ARHGAP25 SESTD1 MCF2L PADI2 RNF149 DDIT4 CDKN1A SRGAP2 NUDC P4HA1 HSPA9 TCF4 GRN MX2 SWAP70 MT2A MPHOSPH6 ITGAX PDE4B SRGAP2C PTPRG CDIN1 TFRC CREB3L2 VSNL1 HSPA5 PPARGC1B EVI5 SLC16A3 NR4A2 UBASH3B CLK1 ARL8B ZBTB20 ARHGAP20

Column: 41467_2024_49790_MOESM15_ESM.xlsx-Supplementary_Figure_4A-Unnamed_21
Genes (21): CX3CR1 P2RY13 CTSB ITGAX CD83 APOE B2M HSPH1 CTSD CLEC7A LPL FTH1 TREM2 SPP1 CD9 HSP90AA1 HSPD1 MYO1E FLT1 P2RY12 GPNMB
